Gene lists read by software from the paper's tables and supplementary files (Rummagene). Names were converted to human gene symbols, whatever the organism studied; row order is not kept.

Genes (18): CCND1, PRM1, CDK4, CDKN1A, CCNB1, CDKN2D, CDK1, CDK6, CCNE1, CDK2, CDKN2C, MYC, CDKN2B, BMI1, CDKN1B, CDKN2A, FOXO1, GAPDH
Column: 13402_2022_754_MOESM1_ESM.docx-0-Gene_name
Caption: USA for quantitative real-time PCR (RT-PCR). Sequence information of primers was seen in Table **S1**  Supplementary file1 (DOCX 1234 KB)

Genes (9): PRM1, RGS22, COX6B2, TMPRSS12, ACRBP, IGSF11, POTEC, KIF2C, TDRD6
Column: 13402_2022_754_MOESM1_ESM.docx-2-Gene_short_name
Caption: USA for quantitative real-time PCR (RT-PCR). Sequence information of primers was seen in Table **S1**  Supplementary file1 (DOCX 1234 KB)

Paper: PMC10060357
